Paper: PMC13681631
Gene lists read by software from the paper's tables and supplementary files (Rummagene). Names were converted to human gene symbols, whatever the organism studied; row order is not kept.

Column: mmc2.xlsx-Supplementary_Table_5-Supplementary_Table_6_Genes_information
Genes (1559): AARD ABCA7 ABCB1 ABCC11 ABCC12 ABCF1 ABCG4 ABI3 ABTB3 ACADSB ACAN ACOXL ACR ACSM3 ACSM4 ACTBL2 ACTL6B ACTL8 ACTN3 ACVR1C ADAMTS15 ADAMTS16 ADAMTS17 ADAMTSL1 ADAMTSL5 ADAP2 ADARB1 ADCK5 ADCY4 ADCY7 ADGRD2 ADGRG5 ADGRL2 ADPRHL1 ADRA1B ADRA2A ADRA2B ADRA2C ADRB2 AFMID AGXT AIRE AK8 AKAP3 AKR1B10 AKR1C2 ALDH1A3 ALDOA ALDOC ALOX15 ALOX15B ALOXE3 ALPL ALS2CL ALX4 AMER3 ANGPTL6 ANKRD1 ANKRD18A ANKRD24 ANKRD29 ANKRD34B ANKRD35 ANKRD42 ANO1 ANOS1 ANPEP AOC2 AOC3 AOX1 APOF AQP3 ARC ARG2 ARHGAP10 ARHGAP29 ARHGAP30 ARHGAP44 ARHGEF15 ARHGEF16 ARID3C ARL14 ARL14EPL ARL4D ARMC2 ARMC3 ARMC9 ARMH4 ARRDC4 ART5 ASB6 ASCC2 ASCL2 ASIC4 ASL ASMTL ASPHD2 ATAD3C ATF3 ATG101 ATG2A ATG4B ATG9B ATOH1 ATP1A3 ATP1B4 ATP2A3 ATP2B3 ATP2C2 ATP4A ATP4B ATP6V0D2 ATP6V1D ATP8A2 ATP8B1 ATP8B3 AVPI1 AXDND1 B3GALT9 BAG4 BAIAP2 BAIAP3 BANF1 BARX1 BBS12 BCAS1 BCL6B BDKRB2 BEX2 BEX5 BFSP1 BHLHA15 BICDL2 BIK BMP4 BMP6 BMP8A BNIP3 BNIPL BOLA3 BPIFC BRINP1 BRINP2 BRS3 BSX BTN1A1 C11orf24 C11orf65 C11orf96 C12orf56 C12orf60 C13orf42 C13orf46 C19orf38 C19orf47 C1QC C1QL2 C20orf144 C20orf204 C2orf15 C2orf81 C3 C3orf52 C6orf118 C6orf52 C7orf57 C9orf43 CABP7 CACNA1B CACNA1G CACNA1H CACNA1I CACNA2D2 CACNG3 CALB2 CALCB CALHM1 CALHM3 CALN1 CAMKV CAMSAP3 CAPG CAPN12 CAPN6 CARD11 CARD9 CARMIL2 CASZ1 CATSPERQ CBLN1 CBLN2 CBLN4 CCDC110 CCDC134 CCDC148 CCDC157 CCDC177 CCDC184 CCDC187 CCDC27 CCDC28A CCDC3 CCDC69 CCDC8 CCDC87 CCDC92B CCER2 CCK CCL28 CCM2L CCN1 CCNA1 CCND3 CCR4 CCR7 CD14 CD163L1 CD1D CD200R1 CD22 CD24 CD300C CD3D CD3G CD55 CD6 CD7 CD70 CD72 CD8A CDC20B CDC37 CDC42BPG CDCP1 CDHR1 CDHR4 CDK5R2 CDK7 CDON CDS1 CDYL2 CEACAM20 CEBPA CELA2A CELA2B CELF3 CELF4 CEMIP CENPVL3 CEP131 CEP19 CES4A CETN2 CFAP100 CFAP107 CFAP119 CFAP144 CFAP161 CFAP20DC CFAP210 CFAP221 CFAP263 CFAP276 CFAP43 CFAP45 CFAP52 CFAP53 CFAP54 CFAP57 CFAP65 CFAP69 CFAP70 CFAP74 CFAP77 CFAP96 CFAP99 CFD CHAC1 CHD5 CHGA CHGB CHP2 CHPF2 CHRM4 CHRNA10 CHRNB2 CHST8 CIBAR2 CILP CILP2 CIMAP3 CIMIP2A CITED4 CKM CKMT1A CKMT1B CLBA1 CLDN1 CLDN23 CLDN3 CLDN6 CLEC16A CLEC4G CLEC4M CLIC5 CLTCL1 CMTM8 CNBD2 CNFN CNKSR1 CNN1 CNN2 CNNM4 CNTN1 COL11A1 COL12A1 COL15A1 COL18A1 COL26A1 COL4A4 COL5A3 COL8A2 COLQ COMP CORO1A COX6B2 CPA4 CPLX1 CPM CPNE6 CPNE9 CRB3 CREB3L3 CREG1 CREG2 CRHR2 CRISPLD2 CRLF1 CROCC2 CRYBA2 CRYBG2 CRYBG3 CRYGC CRYGS CRYM CSF3 CSHL1 CSRNP1 CSRP3 CTCFL CTNNA2 CTRC CTSH CTSV CUX2 CXCL14 CXCL8 CXCR6 CYBA CYP1A1 CYP24A1 CYP26B1 CYP2J2 CYP2S1 CYP2W1 CYP46A1 CYP4F2 CYP4F22 CYTH4 DAPL1 DAW1 DBH DCDC1 DCDC2C DDC DDIT3 DEF6 DENND1C DENND2C DEXI DGAT2 DGKK DHRS2 DHX16 DISP3 DLC1 DLGAP2 DLGAP3 DLK1 DLL4 DLX4 DLX6 DMBT1 DMBX1 DMGDH DMKN DMP1 DMRT1 DNAAF1 DNAAF11 DNAAF3 DNAAF4 DNAAF8 DNAH3 DNAH6 DNAH7 DNAI1 DNAI3 DNAI7 DNAJB1 DNAJB7 DNAJC25 DNLZ DOC2A DOK3 DPCD DPM1 DQX1 DRC1 DRC7 DRC9 DRD1 DRD2 DRG2 DSCAML1 DSG2 DUOX2 DUSP1 DUSP2 DUSP5 DYDC2 DYNLL2 DYNLT4 DYNLT5 DZANK1 EBI3 EBNA1BP2 ECEL1 EDA EDN3 EEF1AKMT4 EFCAB10 EFCAB12 EFCAB6 EFHC2 EGFL6 EGR4 EID3 EIF4A1 ELAPOR1 ELL2 ELOF1 ELOVL3 ELOVL4 ELOVL7 EMB EMC6 EML5 EN2 ENOX1 ENPP1 ENPP2 ENPP5 ENTPD8 EPCAM EPHA10 EPHA8 ERICH1 ERLN ERVMER34-1 ESRRB ESYT3 ETV7 EXD1 EXOC3L2 EXPH5 EYA4 F2 F2RL1 FA2H FABP6 FADS6 FAHD2B FAM117A FAM133A FAM135B FAM153A FAM163B FAM180A FAM186A FAM194C FAM227A FAM241A FAM91A1 FANK1 FAT4 FBXO15 FBXO2 FBXO24 FCER2 FCGR1A FCHO1 FER1L5 FER1L6 FERMT3 FFAR1 FGD6 FGF18 FGF20 FGF22 FGF8 FGF9 FGFR4 FHIP1A FHL2 FLNB FLT4 FNDC1 FOCAD FOXA3 FOXC2 FOXE1 FOXJ1 FOXL1 FOXO1 FRMPD2 FRRS1L FSCN3 FSTL4 FTCD GAB3 GABRA5 GABRB2 GABRB3 GABRD GADD45B GAL GAL3ST1 GAL3ST2 GALK2 GALNT16 GALNT18 GALNT6 GALNT8 GALNT9 GALP GALR2 GARIN5A GARIN5B GATA3 GATA4 GATA5 GBP5 GCDH GCH1 GCKR GCNA GCNT1 GCNT7 GCOM1 GDA GDF6 GDF9 GDPD5 GFI1 GFOD1 GFPT2 GFRA3 GFY GGACT GHRHR GJB2 GJB5 GJD2 GLB1L2 GLIPR1L2 GLIS1 GMDS GNA15 GNB1L GNGT2 GNLY GOLGA6C GOLGA8H GOLGA8K GOLGA8Q GPAT3 GPC3 GPC5 GPHRB GPN3 GPR101 GPR160 GPR35 GPR37 GPR4 GPR50 GPR55 GPR83 GPRC5A GPRIN1 GPX3 GREP1 GRHL1 GRID2IP GRIN1 GRIN2A GRIN3A GRIN3B GRK1 GRK3 GRM4 GSDMB GTSF1L GUCY1B1 GVQW3 GZMB GZMM H1-2 H1-3 H1-4 H1-5 H2AC11 H2AC13 H2AC16 H2AC8 H2BC13 H2BC18 H2BC21 H2BC26 H2BC5 H2BC6 H2BC7 H2BC8 H3-7 H3C1 H3C10 H3C13 H3C14 H3C15 H4C14 H4C16 H4C3 H4C5 H4C8 HABP2 HABP4 HAL HAND1 HAS1 HBA1 HBA2 HBQ1 HCN4 HDAC3 HDLBP HEMK1 HES7 HHEX HLA-DMA HLA-DMB HMCN2 HNF4A HOATZ HOOK1 HOXA13 HOXB9 HOXC13 HOXD13 HPCAL1 HPCAL4 HRH3 HRNR HS3ST2 HS6ST3 HSD3B7 HSPA2 HTR3A HTR6 HTR7 HTRA3 HYAL3 HYDIN HYKK ICAM1 ICAM5 IDH3A IDI1 IER2 IFI30 IFITM10 IFNLR1 IFT22 IFT56 IFT70A IFT88 IGBP1C IGF2 IGFALS IGFBP3 IGFL2 IGSF1 IGSF10 IGSF9 IHH IL10RA IL11 IL11RA IL12RB2 IL16 IL1R1 IL1R2 IL1RN IL21R IL31RA IL32 IL36B IL4R INA INHBB INHBC INHBE INPP5J INSC INSM2 IQCH IQCN IQSEC3 IQUB IRAG2 IRF5 IRF8 IRGM IRX4 ISL2 ISM1 ISM2 ITGA1 ITGA10 ITGA2B ITGAD ITGAL ITGAM ITGAX ITGB2 ITIH3 ITIH4 ITIH5 ITK JPH1 JPH3 JPT1 JUNB JUND KANK3 KCNA1 KCNA3 KCNA5 KCNA7 KCND1 KCNG2 KCNH5 KCNH6 KCNH7 KCNJ11 KCNJ9 KCNK12 KCNK13 KCNK15 KCNK3 KCNN2 KCNS2 KCNS3 KCNT1 KCP KCTD19 KDM7A KIAA0513 KIAA2013 KIF12 KIF17 KIF19 KIF1A KIF3A KIF6 KISS1R KLC3 KLF14 KLF2 KLF5 KLHL38 KLHL40 KLHL8 KLK2 KLK4 KLRG2 KPNA7 KRT15 KRT18 KRT75 KRT80 KRT86 KSR2 LAMC2 LAMP3 LAYN LBX1 LCA5L LCK LDHC LDHD LEKR1 LGALS7 LGALS7B LGI3 LGSN LHB LHFPL4 LHFPL7 LHX3 LHX5 LHX6 LILRB3 LIN28A LLGL2 LMCD1 LMLN LMNA LMNTD1 LMTK2 LMX1B LONRF2 LPAR3 LPIN1 LRG1 LRGUK LRP2 LRRC15 LRRC19 LRRC3 LRRC36 LRRC38 LRRC46 LRRC73 LRRC8E LRRC9 LRRIQ1 LRWD1 LTB4R LTB4R2 LYL1 LYPD3 LYPD6B LZTFL1 MAB21L4 MADCAM1 MAFA MAFK MAG MAGEA8 MAK MAL MAL2 MAN1A1 MAP1LC3A MAP2K3 MAP3K21 MAP3K5 MAP3K9 MAP7D2 MAPK15 MARCHF10 MARCHF3 MAST3 MAT1A MATK MATN4 MBP MC5R MCOLN2 MCTP2 MEFV MEGF6 MEI1 MEIOC MEIOSIN MET MFAP5 MFSD2A MICA MIOX MISP MIXL1 MKNK1 MLF1 MLKL MLNR MLPH MMD2 MMP10 MMP23B MMP9 MNMIP1 MNX1 MOCS3 MORN5 MOV10L1 MPP1 MPP7 MROH6 MRPL55 MRPS10 MS4A15 MSANTD1 MSLN MT1E MT1F MT1G MT1M MT1X MT2A MTF1 MTUS2 MUC16 MUC3A MUC5AC MUC5B MXD1 MYADM MYBPH MYCBP MYCBPAP MYCL MYEOV MYLIP MYO15A MYO1D MYO1E MYO1G MYO7B MYOD1 MYZAP N4BP3 NALF2 NAP1L2 NCCRP1 NCKAP1L NDNF NDUFB3 NEBL NEFH NEK10 NEURL3 NEUROG2 NGF NINJ2 NIPAL1 NKAPL NKD2 NKX2-3 NKX2-4 NKX3-1 NKX6-1 NKX6-2 NME7 NMRK1 NMRK2 NOC2L NODAL NOMO3 NOS2 NOS3 NPAS4 NPHP1 NPHS1 NPNT NPPC NPR1 NPTX2 NPW NR0B1 NR2E1 NR3C2 NR4A1 NR4A3 NRARP NRIP3 NRSN1 NRXN1 NSG2 NTRK1 NTSR2 NUDT19 NUDT8 NUP62CL NUPR2 NXF3 OASL ODAPH ODC1 OLFML2B OMP ONECUT3 OR52W1 OSBPL10 OSCP1 OSM OTOA OTOP2 OTUD7A OTULINL OVOL3 OXGR1 P2RY6 P3H2 PABPC1L2A PABPC1L2B PABPC3 PADI1 PADI2 PAEP PAIP2B PAK5 PALM3 PAQR5 PAQR9 PARD6A PARM1 PARP16 PARVG PAWR PAX1 PAX2 PAX4 PAX5 PCK1 PCLO PCP2 PCP4L1 PDCD11 PDE1B PDE2A PDGFRL PDK4 PDYN PEAR1 PECAM1 PEG10 PENK PER1 PERP PFKFB1 PGLYRP1 PGLYRP2 PHF24 PHOSPHO1 PI16 PIERCE1 PIGH PIH1D2 PIK3AP1 PIK3CD PIK3R5 PIK3R6 PIM1 PIM3 PIP5K1B PITPNA PITX1 PITX3 PIWIL2 PKD1L1 PKD1L2 PKD1L3 PKP2 PKP3 PLA2G15 PLCG2 PLCL1 PLEK2 PLEKHM1 PLIN4 PLIN5 PLK5 PMPCA PNMA3 PNMA5 PNOC PNPLA4 PNPLA5 POLB POU2F2 POU2F3 POU4F2 PPARD PPIL6 PPL PPM1E PPM1J PPM1N PPP1R13B PPP1R16B PPP1R27 PPP1R2B PPP1R42 PPP4R4 PRDM12 PRKAR2B PRKCH PRLHR PROC PROK2 PROSER2 PROZ PRPF4 PRPH2 PRR16 PRR20G PRRG4 PRSS16 PRSS22 PRSS35 PRSS54 PRSS56 PRUNE1 PSAPL1 PSMB3 PTAFR PTGER2 PTGER3 PTGER4 PTHLH PTP4A1 PTPN5 PTPRB PTPRH PTPRN PTPRR PYDC1 QSOX1 RAB11FIP1 RAB3A RAB3C RAB3D RAC2 RAET1L RARRES2 RARS1 RASAL1 RASAL3 RASD1 RASGEF1C RASGRF1 RASL10A RAX RAX2 RBM11 RBP4 RBP5 RCAN2 RCN3 RDH12 RDH8 REEP6 RELL2 REM1 REPS2 RESP18 RET RFLNB RFPL4A RGCC RGS2 RGS9 RGS9BP RHCE RIBC1 RIIAD1 RIPK4 RIPOR3 RND1 RNF103-CHMP3 RNF125 RNF152 RNF183 RNF32 ROGDI ROPN1B ROPN1L RP1L1 RPGR RPL26 RPL3L RPS10 RSPH1 RSPH10B RSPH10B2 RSPH4A RTBDN RTL1 RUNDC3A RUNDC3B RUNX3 RUVBL2 SACK1E SACK1F SACK1G SAMD15 SAMD5 SAMHD1 SAXO2 SBNO1 SBSN SCAND3 SCEL SCIN SCN1B SCN4A SCN5A SCN9A SCRT1 SCUBE1 SDC4 SDS SEC14L5 SELENOM SEMA3C SEMA3F SEMA3G SERPINA5 SERPINE1 SERPINI1 SERTM1 SFTPB SFTPC SGK1 SGMS2 SGPP2 SGSM1 SH2D1B SH2D3A SH2D5 SH3BP1 SH3GL2 SH3GL3 SHE SHH SHISA6 SHISA7 SHISAL2A SIGLEC1 SIGLEC11 SIGLEC16 SIRT4 SIX2 SLC12A8 SLC14A2 SLC15A1 SLC16A10 SLC16A12 SLC16A5 SLC16A8 SLC17A7 SLC18A3 SLC1A6 SLC22A31 SLC23A3 SLC24A4 SLC25A4 SLC25A41 SLC25A44 SLC25A48 SLC26A8 SLC27A6 SLC28A2 SLC30A1 SLC30A10 SLC30A2 SLC30A3 SLC32A1 SLC35F2 SLC36A2 SLC38A12 SLC38A3 SLC38A8 SLC39A2 SLC45A1 SLC45A4 SLC4A1 SLC4A11 SLC4A5 SLC51B SLC5A10 SLC5A5 SLC60A2 SLC6A12 SLC6A15 SLC6A17 SLC6A3 SLC7A10 SLC7A14 SLC7A3 SLC7A4 SLC8A2 SLC9A1 SLC9A2 SLC9A7 SLCO5A1 SLITRK4 SLITRK5 SLITRK6 SMIM10L2B SMIM22 SMIM24 SMIM35 SMIM44 SMKR1 SMPD3 SMPDL3B SMTNL2 SMYD1 SNAI1 SNAI3 SNCB SOWAHA SOX7 SP6 SPA17 SPAG6 SPAG8 SPATA17 SPATA31A6 SPATA4 SPATC1L SPDYE18 SPEF1 SPINK2 SPINT1 SPMAP2 SPMAP2L SPMIP1 SPMIP5 SPMIP9 SPN SPNS2 SPNS3 SPTB SPX SRGN SRXN1 SSTR2 ST6GALNAC3 ST8SIA3 STAB1 STAC2 STAP2 STARD5 STAT4 STEAP1 STEAP2 STIMATE STK26 STK4 STOML1 STRAP STX11 STXBP2 STXBP6 STYK1 STYXL1 SULT4A1 SUSD2 SUSD3 SUSD4 SVOP SYAP1 SYCE2 SYDE2 SYN1 SYN3 SYNGR2 SYNPO2 SYT13 SYT5 SYT7 SYTL1 SYTL3 SYTL5 TAC3 TACR1 TAF4B TAFA3 TAFA4 TAS1R2 TAT TBX1 TBX10 TBX4 TBXA2R TCAF2 TCEAL2 TCF24 TDRD10 TDRKH TEC TEKT3 TEKT4 TENT5C TERT TES TESK2 TEX14 TEX15 TFAP2C TFCP2L1 TFPI2 TFRC TGM4 TH THAP4 THBS1 THEMIS2 TIE1 TIGD1 TIMP1 TJP3 TLCD4 TLL2 TLR10 TLR5 TLX2 TMC5 TMCC2 TMEM119 TMEM144 TMEM175 TMEM196 TMEM200A TMEM210 TMEM232 TMEM255B TMEM269 TMEM52 TMEM63C TMPRSS13 TMPRSS6 TMPRSS9 TNFRSF8 TNFRSF9 TNFSF9 TNNI3 TNS4 TOM1L2 TOP3B TOR4A TOX4 TP63 TPH1 TPMT TPSAB1 TPSB2 TPSD1 TPSG1 TRABD2A TRH TRIM54 TRIM72 TRPM5 TRPV4 TSGA10 TSLP TSNAXIP1 TSPAN1 TSPAN13 TSPAN33 TTBK1 TTC29 TTC9B TTLL6 TUBAL3 TUBB3 TUNAR TWIST1 TXNL4B TYMP TYW1B TYW2 UBL7 UCHL3 UCN2 UCP1 UGT8 ULBP2 ULBP3 UNC5A USH1C USH1G USP20 USP53 UTF1 VASN VAV1 VDR VENTX VGF VIL1 VMP1 VSIG1 VSNL1 VSTM2A VWA5A VWA5B2 VWA7 WDR19 WDR25 WFIKKN1 WFS1 WHRN WIF1 WIPF3 WNK4 WNT1 WNT10B WNT16 WNT8B XIRP1 XK XKR7 XKRX YBX2 YPEL4 ZBBX ZC2HC1C ZC3H12A ZCCHC12 ZCCHC17 ZDBF2 ZDHHC19 ZER1 ZFP36 ZFP41 ZFP90 ZFR2 ZMYND10 ZNF208 ZNF215 ZNF324 ZNF324B ZNF469 ZNF488 ZNF540 ZNF554 ZNF556 ZNF593OS ZNF778 ZNF80 ZNF860 ZNF878 ZSCAN23

Column: mmc2.xlsx-Supplementary_Table_5-Unnamed_1
Genes (1794): A2M ABCA1 ABCB4 ABCB6 ABCC2 ABHD14A ABRACL ACAD11 ACADL ACCS ACKR3 ACRV1 ACSF2 ACSM5 ACSS1 ACSS3 ACTA2 ACTB ADA2 ADAM12 ADAM19 ADAM33 ADAMTS10 ADAMTS12 ADAMTS18 ADAMTS3 ADAMTS4 ADAMTS7 ADAMTS9 ADCY2 ADCY8 ADGRA1 ADGRB1 ADGRB2 ADGRE5 ADGRG1 ADGRL3 ADPRH AEBP1 AEN AGBL1 AGT AIF1L AKAP7 AKNAD1 ALDH16A1 ALDH3B1 ALK AMER2 AMOTL2 ANGPT1 ANGPT2 ANGPT4 ANGPTL1 ANGPTL2 ANKRD44 ANKRD65 ANLN ANO4 ANO6 ANP32B ANTXR1 ANTXR2 ANXA1 ANXA11 ANXA4 ANXA9 APCDD1 APH1B APOBEC3B APOBEC3C APOBEC3F APOBEC3G APOBEC3H APOE APOH APOL1 APOL2 APOL3 APOL4 APOL6 APOLD1 AQP4 AQP5 ARAP3 ARHGAP11A ARHGAP21 ARHGAP24 ARHGAP25 ARHGAP31 ARHGAP42 ARHGAP6 ARHGEF17 ARHGEF2 ARHGEF40 ARHGEF6 ARHGEF7 ARID1A ARID1B ARID2 ARK2C ARL6IP5 ARL8A ARNT2 ARSB ARSD ARSJ ASAP2 ASCL1 ASF1B ASPA ASPM ASPNAT ASPRV1 ASTN1 ATAD2 ATF5 ATF7IP ATL1 ATN1 ATOH8 ATP10B ATP13A4 ATP1A2 ATXN1 AURKA AURKB AVEN AXL B3GALT2 B3GAT1 B3GLCT B3GNT9 B4GALNT3 B4GALNT4 B4GALT2 BAALC BACE2 BAZ1A BAZ2B BBOX1 BCAN BCAR3 BCAT1 BCAT2 BCHE BCL2L2-PABPN1 BCL3 BCL7A BCOR BDH2 BEAN1 BEST3 BHLHE41 BICRAL BIRC5 BLACAT1 BLM BMP1 BMP7 BMPR1B BOC BRCA1 BRINP3 BRIP1 BST2 BTBD17 BTBD3 BTC BTN3A3 BUB1 BUB1B C10orf90 C14orf93 C16orf89 C17orf113 C1QTNF3 C1QTNF6 C1R C1RL C1orf216 C1orf54 C1orf94 C21orf58 C2orf72 C2orf92 C3orf70 C4A CA10 CA11 CA12 CA14 CABP4 CACNA2D1 CACNB3 CACNG4 CALCRL CALD1 CAMK2D CAMK2N1 CAP2 CAPN1 CAPN3 CAPN9 CARD8 CASD1 CASP4 CASP8 CASQ1 CAV1 CAVIN2 CBFA2T3 CBR3 CBS CBX5 CC2D2A CCDC102A CCDC120 CCDC136 CCDC141 CCDC18 CCDC194 CCDC22 CCDC50 CCDC80 CCDC9B CCN3 CCN4 CCNA2 CCNB1 CCNB2 CCND1 CCND2 CCNG1 CCR10 CD101 CD109 CD200 CD276 CD37 CD4 CDC20 CDC25A CDC25B CDC25C CDC42EP1 CDC42EP4 CDC45 CDC6 CDCA3 CDCA5 CDCA7 CDH1 CDH10 CDH11 CDH19 CDH2 CDH20 CDH24 CDH4 CDH5 CDH6 CDK1 CDK14 CDK2AP1 CDK6 CDKN1B CDKN2A CDKN2C CDT1 CEACAM1 CEBPD CECR2 CELF2 CELSR1 CELSR2 CENPA CENPE CENPF CENPK CENPM CEP55 CER1 CERS2 CERS4 CFI CFLAR CGAS CHAF1A CHD3 CHD4 CHEK1 CHI3L2 CHL1 CHRDL1 CHRNA1 CHST3 CHST9 CIP2A CISD3 CITED1 CKAP2L CKS1B CLCF1 CLDN18 CLDN5 CLEC2B CLEC2D CLEC4F CLIC2 CLMB CLSPN CMBL CMTM3 CMTM5 CNIH3 CNR1 CNRIP1 CNTFR CNTLN CNTNAP1 CNTNAP3 CNTNAP3B COL13A1 COL14A1 COL16A1 COL22A1 COL23A1 COL28A1 COL4A1 COL4A2 COL4A5 COL5A2 COL8A1 COL9A3 COLGALT2 COMT CORO2B COXFA4L2 CPB1 CPEB2 CPNE2 CPNE4 CPNE5 CPNE8 CPS1 CPT1C CPXM1 CRB1 CREB3L1 CRIP2 CRIP3 CRISPLD1 CRPPA CRTAP CRYAB CRYBB1 CSDC2 CSMD1 CSMD2 CSMD3 CSNK1A1L CSPG4 CSPG5 CTBP2 CTDSP1 CTDSP2 CTF1 CTHRC1 CTNNA3 CTPS2 CTXND1 CUBN CUL1 CUTA CUX1 CXCR4 CXXC4 CXXC5 CYBRD1 CYGB CYP27A1 CYP27C1 CYP4V2 CYS1 CYYR1 DAB1 DAPK1 DBI DBNDD1 DBNDD2 DBX2 DCC DCHS1 DCLK2 DCTD DCTN6 DDB2 DDIAS DDO DDR2 DDX17 DDX60 DDX60L DECR1 DEK DENND2A DENND2B DENND5B DEPDC1 DERA DGKB DHFR DHRS13 DHRS4 DHRSX DIAPH2 DIAPH3 DIPK1B DIPK1C DIPK2A DIS3L DKK1 DLGAP1 DLGAP5 DLL3 DMTN DNA2 DNAH9 DNASE2 DNMT3A DNPH1 DOCK10 DPP6 DPP7 DPY19L2 DPYSL3 DRAM1 DRAXIN DRC8 DRP2 DSCAM DSCC1 DTL DTNA DTX3 DTX3L DTX4 DUSP26 DUSP4 DUT DZIP1L E2F1 E2F2 E2F3 E2F7 EBF1 ECH1 ECM2 ECPAS EDA2R EDNRB EEF1A2 EEF1AKMT3 EEF2K EFCC1 EFEMP2 EFNA2 EFNB3 EFS EGF EGLN2 EIF2AK2 EIF4G2 ELAVL2 ELAVL4 ELN ELOVL2 ELOVL6 EMILIN1 EMP3 ENC1 ENDOU ENPP6 EPC1 EPDR1 ERAP1 ERAP2 ERF ERFE ESCO2 ESPL1 ETV1 ETV2 ETV4 ETV6 EVI2A EXO1 EYA2 F12 FAAP24 FABP7 FADS1 FADS2 FAIM FAM107A FAM110D FAM111A FAM111B FAM131B FAM13C FAM149A FAM156A FAM156B FAM167B FAM171A1 FAM180B FAM181B FAM20C FANCD2 FANCI FAP FAR2 FARP1 FAS FAT3 FAXC FAXDC2 FBLIM1 FBLN7 FBN3 FBXL16 FBXL19 FBXO17 FBXO5 FBXW4 FCGRT FCRLA FEN1 FES FGD4 FGF1 FGF11 FGF14 FGFBP3 FGL2 FIBCD1 FIBIN FIGN FILIP1L FJX1 FKBP10 FKBP9 FLRT1 FLRT3 FMOD FNDC5 FOLH1 FOSL1 FOXD1 FOXM1 FOXN2 FOXN4 FREM1 FRMD4A FRMPD3 FSBP FSTL1 FUT9 FXYD6 FZD3 FZD6 GAB2 GABBR2 GABRE GABRP GABRR1 GABRR2 GAD1 GADD45A GALC GALNT7 GAP43 GAS1 GAS7 GASK1B GATM GBE1 GBGT1 GBP1 GBP3 GCNT2 GDNF GDPD2 GFAP GFRA1 GIMAP2 GINS3 GIPC3 GJB1 GLB1L3 GLI2 GLI3 GLIPR1 GLIPR2 GLYATL2 GNAQ GNAS GNB3 GNG11 GNG2 GPC6 GPD2 GPER1 GPM6A GPM6B GPR153 GPR161 GPR162 GPR18 GPR19 GPR61 GPRASP2 GPRC5B GPSM3 GPX7 GPX8 GRB10 GREB1L GRIA1 GRIA3 GRIA4 GRID1 GRID2 GRIK1 GRIK3 GRIK5 GRIN2D GRIP1 GRM1 GRM3 GRM8 GSAP GSC GSE1 GSTM1 GSX1 GTF2I GTF2IRD1 GTF2IRD2 GTF2IRD2B GTF3C6 GTSE1 GUCY1A2 GYPC GYPE H2AZ1 HAS2 HAS3 HAVCR2 HDAC7 HDAC9 HDC HDGF HDGFL3 HECW2 HEG1 HEPACAM HES4 HFE HHATL HHIP HJURP HMGA2 HMGB1 HMGB2 HMGB3 HMMR HNMT HNRNPUL1 HOGA1 HOPX HOXA10 HOXA2 HOXA3 HOXA4 HOXA5 HOXA7 HOXA9 HOXB2 HOXB3 HOXB4 HOXB7 HOXC8 HOXC9 HOXD3 HOXD4 HRH2 HRK HSD17B13 HSD17B14 HSPB1 HSPB6 HSPB7 HUNK ID3 IDH2 IDNK IER5L IFI16 IFI27 IFI35 IFI44 IFI44L IFIH1 IFIT1 IFIT2 IFIT3 IFITM2 IFITM3 IFNGR2 IGDCC4 IGF2BP2 IGF2BP3 IGFBP5 IGFBP6 IGFBP7 IGFBPL1 IGSF11 IKBKE IL17D IL17RC IL18 IL1RAPL1 IL33 IL34 ILDR2 IMPG2 INKA2 INPP4B INPP5D INPPL1 INSM1 INSYN1 INSYN2A IP6K3 IPCEF1 IQGAP2 IQGAP3 IRAG1 IRF2 IRF2BP2 IRF2BPL IRF6 IRX1 IRX2 IRX5 ISLR ITGA3 ITGAV ITGB8 ITIH6 ITPKB ITPRIP ITPRIPL2 JADE2 JAM2 JPH4 KANK1 KAT2B KCNA2 KCND2 KCND3 KCNE3 KCNE4 KCNF1 KCNH8 KCNIP1 KCNJ16 KCNJ4 KCNMB2 KCNN4 KCNQ5 KCNT2 KCTD15 KEAP1 KIAA1549L KIAA1614 KIF11 KIF14 KIF15 KIF18A KIF18B KIF20A KIF21A KIF22 KIF23 KIF2C KIF4A KIFC1 KIRREL1 KITLG KLF12 KLF3 KLF8 KLHDC7A KLHDC8A KLHDC8B KLHL30 KLHL33 KLHL4 KLHL41 KLHL42 KLRC1 KLRC2 KLRC3 KLRC4 KLRC4-KLRK1 KLRK1 KRCC1 KY LAG3 LAMA4 LAMA5 LAMP5 LANCL2 LCN12 LCNL1 LDB1 LDB2 LDLR LDLRAD3 LEFTY2 LEMD1 LEPROT LGALS3 LGALS3BP LGI4 LGR4 LGR5 LHFPL3 LHFPL6 LHX2 LIF LIN7A LIN9 LINGO1 LINGO4 LKAAEAR1 LMF1 LMNB1 LMO1 LMO3 LMO4 LOXHD1 LOXL3 LPAR4 LPAR6 LPL LRFN4 LRFN5 LRIG1 LRMDA LRP1B LRP3 LRP4 LRP8 LRRC3B LRRC4 LRRC41 LRRC4B LRRC4C LRRC66 LRRC71 LRRC75B LRRK2 LRRN1 LRRN2 LRRN3 LRRTM2 LRRTM4 LSAMP LSMEM2 LSP1 LTBP3 LTBP4 LTBR LUZP2 LY96 LZTS2 MACROH2A2 MAD2L1 MAEL MAF MAGED2 MAGED4B MAGI2 MAML2 MAMLD1 MANEA MANEAL MAP1LC3C MAP2K5 MAP3K1 MAP3K20 MAP3K6 MAP4K4 MAPK10 MAPK12 MARCKS MARCKSL1 MARK1 MARVELD1 MASP1 MATN2 MBNL1 MBNL3 MCC MCHR1 MCM10 MCM2 MCM3 MCM4 MCM5 MCM6 MCM7 MDFI MDFIC MDGA2 MDK MECOM MEGF10 MEGF11 MEIS1 MEIS2 MELK MEPCE METRN MEX3A MFAP4 MGAT3 MGAT5B MGLL MGME1 MGP MGST1 MGST2 MICAL1 MICALL1 MID1IP1 MID2 MINDY1 MIS18BP1 MKI67 MLC1 MLIP MLLT11 MLLT6 MMP14 MMP16 MMP2 MND1 MOB3B MOV10 MPDU1 MPPED2 MRC2 MROH8 MS4A8 MSI1 MSI2 MSL1 MSN MSRA MTCL2 MTMR11 MTSS1 MTSS2 MTTP MUC1 MUC19 MVB12B MX1 MXRA8 MYB MYBL2 MYBPC1 MYCN MYD88 MYH7 MYO15B MYOF MZT2A MZT2B N4BP2 NACC2 NAGLU NAP1L1 NAT16 NAV1 NCAPG NCAPH NCKAP5 NCOA2 NCSTN NDC80 NDP NDRG2 NDST1 NEGR1 NEIL3 NEK2 NEK6 NES NEURL1B NEXN NFATC4 NFIA NFIB NFIC NFIX NFKB1 NFKBIA NFKBID NHLH2 NHSL1 NID1 NINJ1 NIPAL2 NIPSNAP3A NKAIN3 NKAIN4 NKX2-2 NLGN1 NLGN3 NLGN4X NLGN4Y NLRC5 NME4 NMI NNT NOL3 NOTCH1 NOVA1 NOX4 NPAS2 NPAS3 NPIPA9 NPIPB15 NPS NPTXR NQO1 NR1D1 NR2F1 NR2F2 NR3C1 NREP NRG2 NRN1 NRP1 NRP2 NRSN2 NSD1 NSMAF NT5E NTN4 NTRK3 NUCKS1 NUF2 NUP210 NUPR1 NWD1 NXPH1 NYNRIN OAS1 OAS2 OAS3 OBSL1 OCIAD2 OIP5 OLIG1 OMG OPHN1 OPN5 OPRD1 ORAI3 ORC6 OSR1 OXCT1 P2RX6 P2RX7 P3H3 P4HTM PAK6 PALM PALMD PANK4 PARP10 PARP12 PARP14 PARP9 PARVA PATZ1 PAX3 PAX6 PAX7 PBDC1 PBK PBLD PBX2 PCBD1 PCBP4 PCDH15 PCDH7 PCDHA10 PCDHA2 PCDHA4 PCDHA9 PCDHB12 PCDHB13 PCDHB14 PCDHB15 PCDHB16 PCDHB7 PCDHB9 PCDHGA4 PCDHGA6 PCDHGA7 PCDHGA9 PCDHGB1 PCDHGB3 PCDHGC3 PCDHGC4 PCGF2 PCLAF PCSK1 PCSK6 PDE1C PDE3B PDE4B PDE6A PDE7B PDGFA PDGFC PDGFRA PDLIM2 PDP1 PGAP4 PGGHG PGLS PHF11 PHF19 PHF2 PHLDA1 PHLDA3 PHLDB1 PHLPP1 PHYH PIANP PID1 PIDD1 PIEZO2 PIF1 PIK3CA PIK3IP1 PIMREG PINLYP PIPOX PIRT PITPNM2 PKDCC PKIB PKMYT1 PKN3 PLA2G4C PLA2G5 PLAAT3 PLAAT4 PLAC9 PLAU PLBD1 PLCD4 PLCXD1 PLD5 PLEKHA2 PLEKHA4 PLEKHA6 PLEKHG1 PLK1 PLK4 PLN PLOD3 PLP1 PLPP3 PLPPR5 PLSCR1 PLXNA2 PLXNA4 PLXNB1 PLXNB2 PLXNB3 PMP2 PODN POGLUT3 POLA2 POLE2 POLQ PON2 POSTN POU3F2 POU6F1 PPEF1 PPM1H PPP1R14B PPP1R17 PPP1R1B PPP1R1C PPP1R3E PPP1R3G PRAG1 PRCP PRELID3A PRELP PRICKLE2 PRKAR1B PROCA1 PRODH PROM1 PROX1 PRPH PRR11 PRR19 PRR32 PRR5L PRR7 PRRX1 PRSS33 PRSS36 PRSS51 PRTFDC1 PRUNE2 PTCHD4 PTGDS PTGFRN PTGR3 PTMS PTN PTPA PTPN9 PTPRD PTPRG PTPRJ PTPRT PTPRZ1 PTX3 PXDNL PYGO1 QKI QPCT QPRT QTRT1 RAB15 RAB27A RAB27B RAB33A RAB34 RAB42 RAB7B RAD51 RAD51AP1 RAD54L RAET1G RAI1 RALYL RAMP1 RAMP2 RANBP3L RAPGEF3 RARG RASEF RASGRP3 RASSF2 RBM3 RBM43 RBMS3 RBMX RBP1 RBPMS RCAN2 RCBTB2 RCC2 RCN1 RDH5 RENBP REV3L RFC3 RFTN2 RFX4 RGR RGS11 RGS12 RGS6 RGS8 RHBDD3 RHBDL2 RHBDL3 RHCG RHOBTB1 RHOBTB3 RHOC RHOJ RIMS2 RIN2 RIN3 RLBP1 RMI2 RNF112 RNF146 RNF175 RNF217 RNH1 RNPEPL1 ROBO2 RORA RPE65 RPH3A RPH3AL RPRD2 RPS27L RREB1 RRM2 RTN1 RTN4R RTN4RL1 RUBCNL RUMY1 RUMY2 RUMY4 RUNX1 RUNX2 RWDD3 RXFP4 RYR3 S100A1 S100A10 S100A13 S100A16 S100A4 S100A6 S100B S1PR1 SACK1D SALL1 SAMD10 SAMD13 SAMD14 SAMD4A SAMD9 SAMD9L SASH1 SATB1 SATB2 SCARA3 SCD SCD5 SCHIP1 SCMH1 SCN1A SCN2A SCN3A SCN4B SCRG1 SCRN1 SCRT2 SCUBE3 SDC1 SDC2 SDC3 SELENBP1 SEMA3A SEMA3B SEMA3E SEMA5A SEMA5B SEMA6D SENP6 SEPTIN11 SEPTIN5 SEPTIN8 SERPINH1 SERPINI2 SERTAD4 SETBP1 SETD1B SETD7 SETMAR SEZ6L SFRP2 SFRP5 SFXN5 SGCA SGCB SGCD SGCE SGIP1 SGO1 SH3BGRL SH3D19 SHC2 SHC3 SHCBP1 SHISA5 SHISAL1 SHLD1 SHOC1 SHOX2 SHROOM3 SHROOM4 SI SIM2 SIRPA SIX5 SKA3 SKIDA1 SLC14A1 SLC15A2 SLC16A14 SLC16A2 SLC16A4 SLC16A9 SLC17A8 SLC18A1 SLC18B1 SLC1A1 SLC1A2 SLC1A3 SLC20A2 SLC22A15 SLC24A3 SLC25A21 SLC25A43 SLC26A9 SLC2A10 SLC35E2B SLC37A1 SLC47A1 SLC4A4 SLC6A11 SLC6A16 SLC6A9 SLC7A8 SLCO1C1 SLIT1 SLITRK2 SLN SMAD1 SMAD3 SMAD7 SMC4 SMIM10L1 SMIM11 SMIM18 SMIM3 SMIM45 SMO SMOC1 SMTNL1 SNTB1 SNTG1 SNX33 SNX5 SOCS6 SORBS3 SORCS1 SORCS2 SOX1 SOX13 SOX2 SOX21 SOX3 SOX5 SOX6 SOX9 SP100 SP140L SPARC SPARCL1 SPART SPATA18 SPATA6L SPATS2L SPC24 SPC25 SPEG SPHKAP SPOCK2 SPON1 SPRY1 SPRY2 SPRY3 SPRY4 SPSB4 SRI SRPX SSPN SSUH2 ST3GAL6 ST6GALNAC5 ST8SIA1 ST8SIA2 ST8SIA5 STAG2 STARD13 STAT5A STAT6 STIL STING1 STK32B STK39 STMN2 STRA6 STS STUM SUCLG2 SULT1A1 SULT1C2 SUSD1 SUV39H1 SVIL SYBU SYDE1 SYK SYNC SYNDIG1 SYNM SYNPO2L SYT12 SYT17 TACC3 TAGLN3 TANC1 TAPBPL TBC1D3D TBC1D9 TBKBP1 TBL1Y TCEA3 TCEAL4 TCF12 TCF19 TCF4 TCIM TDRD3 TEAD2 TENM1 TENM2 TENM3 TET1 TF TFAP2B TFPI TGFB1I1 TGFB2 TGFB3 TGIF1 THBS4 THRA THSD4 THSD7A THY1 TIA1 TIMP4 TIRAP TK1 TK2 TLCD1 TLCD4-RWDD3 TLE4 TLE5 TLK1 TLNRD1 TLR1 TLR3 TLR4 TM4SF1 TM6SF2 TMBIM1 TMC7 TMEM100 TMEM121 TMEM129 TMEM132B TMEM132E TMEM143 TMEM151B TMEM154 TMEM200C TMEM221 TMEM229B TMEM255A TMEM273 TMEM278 TMEM35A TMEM63A TMEM71 TMEM80 TMEM94 TMIGD2 TMLHE TMPRSS5 TMSB15B TMSB4X TMSB4Y TMT1A TMTC2 TMTC4 TNC TNFAIP2 TNFRSF11B TNFRSF13C TNFRSF14 TNFRSF1A TNFRSF1B TNFRSF21 TNFSF12 TNFSF13 TNN TNRC18 TNS2 TNS3 TNXB TOE1 TONSL TOP2A TOX TP53 TP53I3 TP73 TPGS1 TPM2 TPM4 TPX2 TRABD2B TRAF3IP2 TRANK1 TRARG1 TRERF1 TRIB2 TRIL TRIM17 TRIM22 TRIM38 TRIM47 TRIM48 TRIM56 TRIM65 TRIM69 TRIM8 TRIO TRIOBP TRIP6 TRMT9B TROAP TRPM3 TRPM8 TRPS1 TSC22D1 TSC22D4 TSHZ1 TSHZ2 TSPAN11 TSPAN14 TSPAN18 TTK TTYH1 TTYH3 TUBA1A TUBA1B TUBA1C TXLNB TXNDC15 TXNRD2 TYMS TYRO3 UBA7 UBALD2 UBE2C UBE2E1 UBE2Q2 UBTF UCK2 UFC1 UHRF1 UNC5C UNK USF2 USP13 USP3 UST UTRN VAMP5 VANGL2 VAV2 VAX1 VCAM1 VCAN VEGFB VEGFD VILL VIM VPS35L VXN WDR49 WDR76 WDR86 WEE1 WFDC1 WIPF1 WLS WNT11 WNT5A WNT6 WSB2 XAF1 XIAP XKR5 YAP1 YBX3 ZBED1 ZBED3 ZBED5 ZBTB1 ZBTB2 ZBTB38 ZBTB8A ZC3H12C ZC3H7B ZC3HAV1 ZDHHC22 ZEB1 ZEB2 ZFP36L1 ZFPM2 ZFX ZFY ZHX2 ZIC1 ZIC2 ZIC4 ZMIZ1 ZMYND11 ZMYND15 ZMYND8 ZNF114 ZNF154 ZNF217 ZNF219 ZNF280D ZNF33A ZNF33B ZNF358 ZNF362 ZNF367 ZNF385D ZNF395 ZNF423 ZNF428 ZNF43 ZNF449 ZNF462 ZNF480 ZNF503 ZNF519 ZNF521 ZNF532 ZNF536 ZNF608 ZNF618 ZNF630 ZNF681 ZNF688 ZNF704 ZNF710 ZNF718 ZNF726 ZNF730 ZNF736 ZNF785 ZNF804A ZNF827 ZWINT ZXDA ZXDB ZYX

Column: mmc2.xlsx-Supplementary_Table_5-Unnamed_2
Genes (632): ABCA7 ABCC11 ABTB3 ACADSB ACAN ACOXL ACSM4 ACTBL2 ACTL8 ADAMTS15 ADAMTS16 ADAMTS17 ADAMTSL1 ADARB1 ADGRL2 ADPRHL1 ADRA2A ADRB2 AGXT AK8 AKAP3 ALOXE3 AMER3 ANKRD24 ANKRD29 ANKRD34B ANKRD42 ANO1 AQP3 ARC ARHGAP10 ARHGAP29 ARHGEF16 ARMC3 ARMC9 ARRDC4 ASMTL ASPHD2 ATF3 ATG9B ATOH1 ATP2B3 ATP2C2 ATP4B ATP6V1D ATP8A2 ATP8B1 ATP8B3 AVPI1 BAG4 BAIAP2 BCAS1 BFSP1 BHLHA15 BMP4 BNIP3 BOLA3 BPIFC BRINP1 BRINP2 BTN1A1 C11orf24 C12orf56 C13orf42 C13orf46 C3 C3orf52 C6orf118 C6orf52 C7orf57 C9orf43 CABP7 CACNA1G CACNA1I CACNG3 CALN1 CAMSAP3 CARD11 CASZ1 CBLN1 CBLN2 CBLN4 CCDC110 CCDC148 CCDC177 CCDC184 CCDC28A CCDC3 CCDC87 CCDC92B CCM2L CCNA1 CCND3 CCR4 CCR7 CD24 CD3D CD6 CD7 CDC20B CDC37 CDCP1 CDS1 CEBPA CELA2B CEMIP CFAP100 CFAP144 CFAP161 CFAP20DC CFAP221 CFAP263 CFAP52 CFAP57 CFAP65 CFAP70 CHGA CHGB CHRNA10 CIBAR2 CILP CILP2 CITED4 CKM CLDN23 CLDN6 CLEC16A CLEC4G CLIC5 CLTCL1 CMTM8 CNN2 CNNM4 CNTN1 COL11A1 COL18A1 COL26A1 COL4A4 COLQ CORO1A CPA4 CPLX1 CPM CREB3L3 CREG1 CREG2 CRHR2 CRISPLD2 CROCC2 CRYGC CSF3 CTNNA2 CTRC CUX2 CXCL8 CYP1A1 CYP24A1 CYP26B1 CYP4F2 DAPL1 DAW1 DCDC1 DDC DENND2C DGAT2 DHRS2 DISP3 DLC1 DLGAP2 DLGAP3 DLX6 DMBT1 DMP1 DNAH3 DNAH6 DNAH7 DNAJC25 DRC1 DRC9 DRD1 DRD2 DSCAML1 DUSP1 DZANK1 EDA EFCAB12 EFCAB6 EFHC2 ELL2 ELOVL7 EMB ENPP2 EPHA10 EPHA8 ERICH1 ESRRB ESYT3 ETV7 EXOC3L2 EXPH5 EYA4 F2RL1 FA2H FABP6 FADS6 FAM135B FAM163B FAM180A FAM186A FANK1 FBXO15 FBXO2 FBXO24 FCGR1A FCHO1 FGF18 FGF20 FLNB FLT4 FNDC1 FOXL1 FOXO1 FRMPD2 FSTL4 FTCD GABRB3 GADD45B GALK2 GALNT18 GALNT6 GALNT8 GALNT9 GATA4 GATA5 GCKR GCNT1 GDA GDF6 GDPD5 GFI1 GFOD1 GFPT2 GFRA3 GGACT GLIS1 GMDS GNA15 GOLGA8K GPC5 GPR160 GPR37 GPR55 GPRIN1 GPX3 GRHL1 GRIN1 GRIN2A GRK1 GRK3 GRM4 GTSF1L GUCY1B1 H2BC13 H2BC21 H2BC6 H3-7 H4C5 HABP2 HABP4 HAL HDLBP HHEX HMCN2 HOXC13 HOXD13 HPCAL1 HS6ST3 HTR7 HYDIN IFITM10 IFNLR1 IFT56 IGFBP3 IGSF10 IHH IL12RB2 IL1R1 IL1R2 IL4R INHBB INSC INSM2 IQCH IQSEC3 IQUB IRF5 IRGM ISL2 ISM1 ISM2 ITGA1 ITGA2B ITGAL ITGAM ITGB2 JPH1 KANK3 KCNA1 KCNA3 KCNA5 KCNG2 KCNH5 KCNK12 KCNK13 KCNK3 KCNN2 KCNT1 KCP KIAA0513 KIF17 KIF19 KIF3A KIF6 KISS1R KLC3 KLF14 KLF2 KLHL38 KRT18 KSR2 LAMC2 LCA5L LGALS7 LGALS7B LHFPL4 LHFPL7 LHX3 LHX5 LMCD1 LMLN LMNA LONRF2 LPAR3 LPIN1 LRGUK LRP2 LYL1 LYPD3 LYPD6B MAL2 MARCHF10 MARCHF3 MAT1A MATK MBP MC5R MCOLN2 MCTP2 MEIOC MET MFSD2A MIXL1 MLKL MLPH MOCS3 MOV10L1 MPP7 MROH6 MRPL55 MSANTD1 MSLN MT1E MT1X MUC3A MUC5AC MUC5B MXD1 MYCL MYO1D MYO1E MYZAP N4BP3 NCKAP1L NDNF NEBL NEFH NEURL3 NEUROG2 NGF NINJ2 NKX2-4 NKX3-1 NME7 NPHP1 NPNT NPPC NR4A1 NR4A3 NRARP NRIP3 NRSN1 NRXN1 NSG2 NUDT8 NUP62CL OASL OLFML2B ONECUT3 OSBPL10 OTOA OTUD7A OXGR1 P2RY6 P3H2 PABPC1L2A PADI2 PAIP2B PAK5 PAQR5 PARP16 PAWR PAX2 PDCD11 PDE1B PDGFRL PDK4 PHF24 PI16 PIK3AP1 PIK3CD PIK3R5 PIP5K1B PITPNA PIWIL2 PKD1L1 PKD1L2 PKD1L3 PLCG2 PLCL1 PLEK2 PLEKHM1 PLIN4 PNOC POU4F2 PPARD PPL PPM1E PPP1R13B PPP1R16B PPP1R2B PPP1R42 PPP4R4 PRKAR2B PRKCH PROC PROSER2 PROZ PRPF4 PRPH2 PRR16 PRR20G PRRG4 PTAFR PTGER2 PTGER3 PTHLH PTPN5 PTPRB PTPRR QSOX1 RAB3C RAET1L RASAL3 RASD1 RASGEF1C RCN3 RGS9 RGS9BP RIPK4 RNF125 RNF152 RNF183 ROPN1B RP1L1 RPL26 RSPH10B RSPH10B2 RTBDN RUNDC3B RUNX3 SACK1F SACK1G SAMD5 SAMHD1 SCEL SCIN SCN1B SCN4A SCN5A SCRT1 SCUBE1 SEC14L5 SEMA3C SEMA3F SERPINI1 SERTM1 SGK1 SGMS2 SGSM1 SHH SHISA6 SIGLEC11 SIGLEC16 SLC12A8 SLC14A2 SLC15A1 SLC16A10 SLC16A12 SLC1A6 SLC22A31 SLC25A41 SLC28A2 SLC30A10 SLC30A2 SLC30A3 SLC32A1 SLC35F2 SLC38A12 SLC38A8 SLC4A11 SLC60A2 SLC6A12 SLC6A3 SLC9A1 SLCO5A1 SLITRK5 SLITRK6 SMIM35 SMKR1 SMPD3 SNAI1 SOWAHA SOX7 SPAG6 SPATA31A6 SPDYE18 SPINK2 SPMAP2L SPMIP9 SPNS2 SPNS3 SPTB SRGN SSTR2 ST8SIA3 STEAP2 STRAP STXBP2 STXBP6 SVOP SYN3 SYNGR2 SYNPO2 SYT7 SYTL1 TAF4B TAFA3 TAT TBX1 TBX4 TBXA2R TCF24 TDRD10 TEKT3 TEKT4 TENT5C TERT TESK2 TEX14 TFAP2C TFCP2L1 THAP4 THBS1 TIE1 TLCD4 TLL2 TLR5 TMC5 TMEM175 TMEM232 TMEM255B TMEM63C TMPRSS13 TNS4 TOR4A TPSAB1 TRABD2A TRH TSPAN13 TSPAN33 TTC29 TYW1B TYW2 UCHL3 UCP1 UGT8 ULBP2 ULBP3 USH1C UTF1 VASN VDR VMP1 VSNL1 VSTM2A VWA5A VWA5B2 WDR25 WIF1 WIPF3 WNT1 WNT16 WNT8B XKR7 ZBBX ZCCHC17 ZDBF2 ZFP36 ZFP90 ZNF778 ZNF80 ZNF860

Column: mmc2.xlsx-Supplementary_Table_5-Unnamed_4
Genes (147): ABCF1 ACTL6B ACTL8 ADCY4 AGXT ALDOA AOX1 ARID3C ARMC9 ASCC2 ASIC4 ASL ASMTL ATG2A ATG4B ATP6V1D BANF1 BFSP1 BOLA3 C12orf56 C19orf47 C6orf118 CARD11 CASZ1 CATSPERQ CCDC134 CCDC27 CCND3 CDC42BPG CFAP107 CFAP119 CFD CHPF2 CIMIP2A CLTCL1 CNNM4 CTNNA2 CXCR6 DMP1 DNAI7 DYNLL2 ELOF1 ERLN F2 FAM135B FAM180A FFAR1 FGF8 GABRB3 GAL3ST2 GLIPR1L2 GLIS1 GOLGA6C GOLGA8Q GRIN1 GRK3 GZMB H1-4 H2BC7 HAND1 HDAC3 HOXD13 IDH3A IDI1 IL10RA INSC KCNA3 KCNA7 KCND1 KCNK3 KCNN2 KCNS2 KIAA0513 KIAA2013 KIF19 KIF1A LBX1 LMNA LRRC19 MAFK MAT1A MEFV MEI1 MEIOSIN MIOX MKNK1 MMD2 MUC16 MYADM MYLIP NGF NINJ2 NOC2L NOMO3 NR0B1 NR4A3 NUDT8 P2RY6 PCP2 PECAM1 PER1 PFKFB1 PGLYRP2 PIM3 PKD1L3 PLEKHM1 PPARD PPP1R42 PSMB3 PTP4A1 QSOX1 RCAN2 REEP6 RPL26 RSPH10B RTL1 SH2D3A SLC16A12 SLC24A4 SLC26A8 SLC30A1 SLC38A12 SLC45A4 SLC4A11 SLC60A2 SLC9A1 SMYD1 SNCB SPAG6 SPMAP2 SYAP1 TBXA2R TIGD1 TOM1L2 TOP3B TSPAN1 USP20 VMP1 VSIG1 VWA7 WDR25 WIF1 ZCCHC17 ZNF208 ZNF215 ZNF554 ZNF878

Column: mmc2.xlsx-Supplementary_Table_5-Unnamed_5
Genes (120): ACRV1 ADAMTS18 ANGPT2 APOBEC3H ATF5 BCL2L2-PABPN1 BTBD3 C14orf93 C1RL C2orf92 CABP4 CAPN9 CBR3 CBX5 CC2D2A CCDC18 CCDC194 CER1 CISD3 CLDN5 CLEC2D CLEC4F CLSPN CPB1 CSMD3 CUTA DCTD DIPK1B DNA2 DSCC1 DUT FAM156A FAM156B FAR2 FAXDC2 FGD4 FGF11 FIBCD1 FMOD GABRP GBGT1 GLIPR1 GPSM3 GSC GYPE HAVCR2 HOGA1 INPP5D INSYN2A IPCEF1 KCNE3 KCNMB2 KCNT2 KLHDC8B KLHL33 LCN12 LDLRAD3 LMO1 LOXHD1 LRMDA LRRC71 MAGED4B MOB3B NEGR1 NEK2 NOX4 NPIPA9 NPIPB15 OCIAD2 OIP5 OPN5 PANK4 PCDHB13 PDE7B PHYH PIDD1 PIK3CA PRSS36 RAB27A RAPGEF3 RARG RNF217 RNH1 RWDD3 SEPTIN8 SETMAR SHLD1 SIM2 SIX5 SKIDA1 SLC14A1 SLC18B1 SLC25A43 SLC35E2B SMIM11 SMIM18 SORCS2 SOX1 SPART SPATA6L SPRY3 SSUH2 STUM SUV39H1 SYNC SYT12 TAGLN3 TBC1D3D TBL1Y TIRAP TLCD1 TM6SF2 TMEM143 TMEM221 TRANK1 TTK UCK2 WDR76 XAF1 ZNF681

Column: mmc2.xlsx-Supplementary_Table_5-Unnamed_6
Genes (54): ACTL8 AGXT ARMC9 ASMTL ATP6V1D BFSP1 BOLA3 C12orf56 C6orf118 CARD11 CASZ1 CCND3 CLTCL1 CNNM4 CTNNA2 DMP1 FAM135B FAM180A GABRB3 GLIS1 GRIN1 GRK3 HOXD13 INSC KCNA3 KCNK3 KCNN2 KIAA0513 KIF19 LMNA MAT1A NGF NINJ2 NR4A3 NUDT8 P2RY6 PKD1L3 PLEKHM1 PPARD PPP1R42 QSOX1 RPL26 RSPH10B SLC16A12 SLC38A12 SLC4A11 SLC60A2 SLC9A1 SPAG6 TBXA2R VMP1 WDR25 WIF1 ZCCHC17

Column: mmc2.xlsx-Supplementary_Table_5-Unnamed_7
Genes (9): BTBD3 CSMD3 FAR2 FMOD HAVCR2 NEGR1 STUM TBC1D3D UCK2
